Paper: PMC8024646
Source: Rummagene, which extracts columns of genes from supplementary tables. Genes are given as human symbols even where the study used another organism, and not in the table's order.

Column: Table_1.XLS-Genes-Unnamed_1
Caption: to prostate cancer, as indicated by data from the Human MicroRNA Disease Database (HMDD) (**Supplementary Table 1**)  Details of results based on our SVM method. Genes: 22 key genes among the top 100 differentially expressed genes with high topological importance, and associated studies. miRNAs: High-frequency biomarkers (miRNA-mediated subpathways), and associated studies. Pathways: High-frequency pathways (with 10 occurrences) that the miRNA-mediated subpathways were annotated with, and associated studies. Wilcoxon signed-rank test: Wilcoxon signed-rank test results regarding the within-dataset and cross-datasets AUCs showing that our method outperformed the previous methods  Click here for additional data file
Genes (21): ADK, BMP6, CCDC6, DDX5, DNAJC10, EIF2AK4, EIF4E2, GRIN3A, H2AJ, IRAK4, MAPK9, NXF1, PIK3AP1, RPS6KA1, RUFY1, SMAD7, SMG5, STK11, TRAF4, TSG101, UBE2G1
